Paper: PMC10290672
Gene lists read by software from the paper's tables and supplementary files (Rummagene). Names were converted to human gene symbols, whatever the organism studied; row order is not kept.

Column: 41467_2023_Article_39517.pdf-1-DNAPKcs
Genes (7): RAD21, SMC1A, WRNIP1, RFC4, MCM7, RAD18, VCP

Column: 41467_2023_39517_MOESM4_ESM.xlsx-Sheet1-Gene_names
Caption: to the C-terminal cargo-binding domain of myosin VI as a ubiquitin-interacting domain (MyUb, Fig. **1**)  Supplementary Data 1
Genes (464): AMER1, P4HA2, EIF3F, COPS2, GMNN, ANAPC7, UBL4A, RPL5, RPS14, ANAPC4, DNAAF10, EIF3L, FLII, FRYL, NOB1, CAVIN1, CHD4, DHPS, POLE, PARP1, DDX21, EIF3D, PRKCSH, LRRC59, MYO10, SEH1L, CNP, TRIM28, CUL9, NDUFS2, RANBP2, RPS12, STRN4, RPS8, POLD1, ERCC2, CALCOCO1, ARHGEF2, KPNA1, WDR5, TNNC1, HSPA9, COPB2, MCC, PPFIBP1, ACTR1B, SMU1, DICER1, GAK, RPLP2, HADHA, SRRT, DNAJB1, ZMYM3, CEP43, PSMD2, RAD18, APPL2, RRP12, RPS25, PPP6R1, PDS5B, MED16, PSMA4, CDC42EP1, SUGP2, MATR3, XRN2, EIF4G2, RPL4, KIF14, RICTOR, MOV10, HSPA5, PRKAA1, RPL27, CDC16, NOP16, PRPF19, HNRNPK, RPL22, TUBGCP3, CPVL, EDEM2, RLIM, HSD17B10, CTNNB1, TMOD3, PDCL, YTHDC2, CPS1, HPS6, UNC13B, AKAP8L, DIAPH3, TRIP13, HNRNPC, STIP1, RNF216, PRPF31, HTATSF1, DYNC1H1, RPS16, RFC3, STRN, TSR1, IQGAP3, ZBTB1, RBM14, SEC23B, PRMT5, DCTN4, TRA2B, MYCBP2, RPL17, HIRA, RPS18, LUC7L2, HNRNPA2B1, PPP2R1A, ARCN1, DCTN2, RPL30, CLTC, ZGPAT, SSBP1, KANK2, EVI5, MIA3, CLASP1, RPL23A, SART3, HNRNPF, MCM3AP, COPG1, USP13, CHTF18, RANGAP1, LPL, HNRNPA3, GCN1, CCT2, ILF2, ANKRD52, HSP90AB1, SIRT1, RASAL2, TDP2, ACOT9, HECTD1, DHX15, HNRNPM, ZNF460, RPS20, DNM2, SRSF6, ACTR10, PSMD4, NUP98, LMNA, NDUFA9, IKBIP, CAPZA2, POLR2B, SEC24A, YWHAE, P4HB, BCAP31, YWHAZ, TUBGCP2, ATXN10, RPL10, TUBB6, CEP44, USP28, MAX, PSMD11, COPG2, LAS1L, P4HA1, COPZ1, DHX9, EIF3E, PEG10, RUVBL1, GIPC1, RBMX, LRCH3, GCDH, XRCC5, SUPT5H, PRPF6, DCTN5, PRIM2, COPE, RBM33, CEP85, ANKRD13A, WDR45, ALYREF, DNAJB11, WASHC5, TARBP2, ARHGEF12, MCM2, LGALS3BP, SNRPD1, MYO9B, RPAP3, TRMT10C, UBE3C, GIPC3, DDX23, STK24, ELAC2, COPA, DNAJB12, PABPC1, MTCL2, NAP1L1, ASCC3, SUPT6H, HNRNPH1, KRT18, BEND3, HSPA8, TUBB4B, MADD, APPL1, FAAP100, LMNB1, EPPK1, TCP1, PRKACA, CCAR2, BIRC6, RPS7, MCM6, CABIN1, DDX5, CDC23, EIF3B, DOCK7, ACLY, AMBRA1, SNRNP200, HNRNPR, FASN, RPS24, TRAF2, EIF3M, NDE1, TIMM50, SCCPDH, UBR4, PPP6R2, PRPF8, POLA1, CTPS1, RPL27A, GPN1, UBQLN1, SEC24C, CC2D1A, HERC1, TUBB3, LARP1, CRTAP, SMC4, CEP350, STRN3, CAPZA1, NCBP1, SF3B3, APC, RRP8, RUVBL2, EIF3G, GTPBP10, BLM, NUP107, CLINT1, PTPMT1, RPS11, HSPA1A, MYO18A, XRCC6, PIK3C2A, AAR2, MDN1, CUL4A, NUP43, PRPF4, PCM1, PEX5, FBL, PFKP, PSMC6, TUBA4A, SEC23A, LMNB2, HERC2, STAG2, PPP6R3, MCM3, GTF3C3, KATNAL2, UBR5, AHCY, HUWE1, NUP155, RFC5, SND1, BUB3, RPS15A, AP2B1, MTCL1, CARD10, STRIP1, BIRC2, PFDN6, ANKRD28, PSMC2, NUP160, TPM4, WASHC2C, SF3B6, MAP4K4, PFKM, WRNIP1, ANAPC1, MCM7, SNRPD3, RPL31, MCM4, RPS23, GANAB, RNF220, HSPD1, RPS19, CUL7, SIK2, VIM, PSMC5, RPSA, CALU, PHLDB1, SMC3, RPL23, USP15, CTTNBP2NL, FAM120A, PCID2, CSNK1A1, ERAL1, PFDN2, SEC13, POLA2, MTREX, TRIO, EFTUD2, PJA2, IARS1, MCM5, PALS1, TUBB, MKRN2, RFC4, RALY, IFT122, PRKDC, DCTN3, HDLBP, SDF4, ANAPC2, TBK1, SLC3A2, SNW1, HNRNPL, SRP14, COL5A1, ACTR1A, DNAJA2, ILF3, WRN, RPL6, SERPINH1, ZMYM1, EIF3I, SMC2, RPS4X, CPT1A, DNAJA3, POLR2A, DHX30, PYCR2, HNRNPU, SPAG5, UBE3A, RCN2, XRN1, SEC24B, TRIM32, LRCH1, SF3B2, DOCK6, CAD, ERC1, TCAF1, UGGT2, RMI2, DDB1, ZNF24, CLSPN, PATJ, DCAF1, MAP7, PSMC4, ZZEF1, ENTR1, PPP6C, TUFM, EPS15, SMC1A, SRSF3, SQSTM1, DDX17, PDE3A, RPS17, TUBA1C, NPM1, NDUFB4, SF3B1, POLD2, GET3, NUP133, PIH1D1, RPL11, EDEM3, POLRMT, RACK1, SART1, SHCBP1, SRSF7, TOP3A, KIF2A, EIF4A1, RPS3, ADAR, AFG2A, HK2, HSP90AA1, VCP, RAD21, ZKSCAN1, THOC1, ABHD10, KHDRBS1, ADNP, RPS13, DNAJA1, RBBP4, ECD, WASHC4

Column: 41467_2023_39517_MOESM4_ESM.xlsx-Sheet1-names
Caption: to the C-terminal cargo-binding domain of myosin VI as a ubiquitin-interacting domain (MyUb, Fig. **1**)  Supplementary Data 1
Genes (489): DYNC1H1, FLII, HTATSF1, DHX30, ANKRD13A, GET3, SART3, PPFIBP1, SUGP2, PATJ, COPZ1, MDN1, RBM33, DNAJB11, UBL4A, RPLP2, RAD21, MCC, RPS25, SIK2, TUBGCP3, USP13, ZKSCAN1, CSNK1D, SEC24B, NOB1, ILF3, YTHDC2, PRPF4, GMNN, RBMX, SET, ERC1, CDC16, SRP14, BIRC2, HSP90AB1, MYCBP2, PFKP, RAD18, PPP6C, PRKCSH, PARP1, IFT122, KIF14, HNRNPR, XRCC5, RPS17, FAM120A, PPP6R1, RPL6, STRIP1, TRIP13, BEND3, SEC23A, SPAG5, CPT1A, SNW1, HSD17B10, EIF3D, DNAJB12, EFTUD2, PRKAA1, STAG2, POLA2, GIPC3, ARCN1, POLE, CPS1, DCTN4, ANAPC7, CPVL, TNNC1, MED16, SND1, PSMD11, ACOT9, TIMM50, CEP44, EIF3H, TUBB4B, CLSPN, APC, ZMYM3, CTNNB1, RPS8, MCM7, ACTR10, PHLDB1, RRP8, PRIM2, PALS1, FBL, BLM, WDR5, TSR1, RPAP3, TUBG1, GIPC1, PRPF8, PSMD4, MCM3AP, RPL23, TRIO, THOC1, HSPD1, SNRPD3, USP28, PSMA4, DHX15, RPS13, LAS1L, TRIM32, TUBB3, EPPK1, RPL5, RPL27, DHX9, PPP2R1A, HSPA1A, SMC1A, KATNAL2, CUL4A, LMNB1, POLRMT, NDUFA9, RPL22, SEC24C, TUFM, TPM4, AKAP8L, ANAPC4, PRPF19, ZBTB1, LMNB2, CEP43, PPP6R3, MIA3, COL5A1, RRP12, HIRA, PPP6R2, MCM2, TUBA1C, TUBB, PEG10, WASHC5, RFC4, RICTOR, DCTN1, AHCY, RFC3, RPS15A, APPL1, SNRNP200, KPNA2, COPB2, PABPC1, EIF3B, STK24, CTTNBP2NL, TBK1, SF3B2, NUP43, RPS20, TARBP2, PRPF31, CTPS1, PYCR2, PCM1, PTPMT1, AP2B1, ANKRD28, DOCK7, UBB, DNAJA2, SMC4, SQSTM1, HSPA5, ADAR, COPA, HK2, RBBP4, UBR5, MADD, CUL9, TCP1, PDS5B, CCAR2, CLTC, ELAC2, RNF220, DDX3X, EIF3M, HNRNPF, CABIN1, DICER1, UBQLN1, RPL27A, HSP90AA1, NCBP1, MCM5, TDP2, KIF2A, CHTF18, ATXN10, PJA2, TOP3A, ACTR1B, ZNF24, SF3B3, PEX5, RPS11, LRCH3, STRN, DDX23, PSMC2, RPS16, RPS18, HUWE1, TRIM28, RANBP2, RPL10, SUPT5H, MED12, RASAL2, DDX5, CEP85, P4HB, ZNF460, SSBP1, BIRC6, RPS4X, RPLP0, NUP160, SERPINH1, HNRNPA3, RLIM, KRT18, RALY, ERAL1, GLUD1, BUB3, PDCL, DCTN2, MAP4K4, GCN1, RPL23A, MKRN2, GTF3C3, DNAAF10, HNRNPA2B1, PIH1D1, SLC3A2, STRN3, LPL, UNC13B, DDX17, RPL4, DCTN3, LARP1, CAPZA1, SRSF7, KANK2, PIK3C2A, GAK, RMI2, CLINT1, ENTR1, COPS2, NDUFS2, UBR4, HNRNPH1, NDE1, PDE3A, SMC2, NAP1L1, BAG6, XRCC6, COPE, NOP16, RPS12, PSMD2, WRNIP1, STIP1, SNRPD1, KHDRBS1, COPG1, HNRNPK, EIF4A1, TUBB2A, MTCL1, SART1, CLASP1, EPS15, FAAP100, EIF3F, KPNA1, RACK1, ANAPC2, EEF1A1, SUPT6H, MYO9B, SIRT1, SMC3, POLR2B, P4HA2, PRMT5, CALU, MATR3, HNRNPL, PSMC4, MYO10, SEC24A, VIM, MOV10, DDX21, DCTN5, WASHC4, MAP7, RPSA, EIF3L, PFDN6, CEP350, DNM2, CDC42EP1, CALCOCO1, STRN4, SF3B1, NUP107, RCN2, SEC13, CNP, TUBA4A, LGALS3BP, YWHAE, TUBB6, PRKACA, RPS23, CAD, IARS1, RNF216, PPP2CA, CHD4, YWHAZ, H2AC6, RPS24, HADHA, PSMA7, SMU1, CCT2, ASCC3, DIAPH3, RFC5, CDC23, PCID2, DNAJA3, FASN, IKBIP, VCP, DDB1, TUBGCP2, WDR45, NUP133, IQGAP3, PFDN2, RPS7, DHPS, EDEM2, HDLBP, HPS6, ACTR1A, HNRNPC, DCAF1, ARHGEF2, P4HA1, MCM4, GTPBP10, MCM6, ALYREF, RPL30, MAX, TMOD3, CSNK2A1, CSNK1A1, EIF3E, POLD2, EIF4G2, DOCK6, TRMT10C, ADNP, RUVBL1, ZZEF1, SHCBP1, EVI5, NPM1, NUP155, CALM2, SDF4, CC2D1A, RBM14, UGGT2, AMER1, GANAB, RPL31, APPL2, BCAP31, TRA2B, SCCPDH, ZGPAT, HDAC2, UBE3C, CUL7, HNRNPM, SRSF3, PFKM, RANGAP1, EIF3G, EDEM3, GPN1, SRSF6, CRTAP, ARHGEF12, AMBRA1, SNRPN, ZMYM1, POLA1, SRRT, SEH1L, MTCL2, DIABLO, PSMC6, ILF2, RPS19, MYO18A, RPS10, WRN, HNRNPU, GCDH, UBE3A, ACLY, USP15, SF3B6, MCM3, PRKDC, XRN2, POLR2A, MTREX, PSMC5, WASHC2C, ABHD10, RUVBL2, EIF3I, HERC1, RPS14, HSPA8, RPL11, DNAJA1, EIF3C, POLD1, CAPZA2, H3-3B, LUC7L2, TCAF1, COPG2, RPL17, DNAJB1, LMNA, LRRC59, ANKRD52, ECD, FRYL, NUP98, PRPF6, HECTD1, TRAF2, RPS3, XRN1, ERCC2, LRCH1, NDUFB4, AAR2, HSPA9, SEC23B, CAVIN1, ANAPC1, AFG2A, CARD10, HERC2
